Source: Rummagene, which extracts columns of genes from supplementary tables. Genes are given as human symbols even where the study used another organism, and not in the table's order.

Genes (37): ABCC4, AOX1, ATG16L1, ATG16L2, BTNL2, CCL5, CCR5, CDKAL1, DLG1, DNAH12, ELF1, FUT3, GPR35, GSTP1, HLA-C, HLA-DQA2, IL23R, IL27, IRF5, IRGM, ITPA, LTA, MTHFR, NFKBIA, NOTCH4, PTPN2, PUS10, RNASET2, SOX11, STAT3, STAT4, TNFRSF10B, TNFSF15, TNFSF8, TUBD1, ZMIZ1, ZNF300
Column: medscimonit-25-9637.nxml--Gene
Caption: Analysis results for SNPs related to pCDIRGMNKX2–3AOX1TUBD1FUT3TNFSF8ATG16L2-FCHSD2GPR35ATG16L1IL27TNFATG16L2ICOSLGCCL5TNFSF15PTPN2IL23R-IL12RB2

Genes (14): AOX1, ATG16L1, ATG16L2, CCL5, FUT3, GPR35, ICOSLG, IL27, IRGM, PTPN2, TNF, TNFSF15, TNFSF8, TUBD1
Column: medscimonit-25-9637.nxml--Gene_or_locus
Caption: Analysis results for SNPs related to pCDIRGMNKX2–3AOX1TUBD1FUT3TNFSF8ATG16L2-FCHSD2GPR35ATG16L1IL27TNFATG16L2ICOSLGCCL5TNFSF15PTPN2IL23R-IL12RB2

Paper: PMC6929548
